Gene lists read by software from the paper's tables and supplementary files (Rummagene). Names were converted to human gene symbols, whatever the organism studied; row order is not kept.

Genes (18): TLR7, PELI1, STING1, TLR2, FCGR2A, HLA-DOB, IFI16, IRF3, NLRP3, CD36, CD14, ITPKC, IRAK4, TLR8, PYCARD, IFNAR1, STAT3, CASP1
Column: mmc5.docx-0-Cohort; mmc4.docx-0-Cohort
Caption: Multimedia component 5

Paper: PMC8214167
